Paper: PMC6372626 (part 1 of 2)
Source: Rummagene, which extracts columns of genes from supplementary tables. Genes are given as human symbols even where the study used another organism, and not in the table's order.

Column: 41467_2019_8576_MOESM5_ESM.xlsx-Sheet1-Unnamed_4
Caption: characterized by extensive transitions oscillating between two or three copy-number states in the affected chromosomes**3**  Supplementary Data 3
Genes (582): ABCB11, ABCD2, ABI2, ABR, ABTB3, ACACA, ACSM3, ACYP2, ADAM18, ADAM9, ADAMTS12, ADAMTSL1, ADNP, AFF3, AFG1L, AGBL4, AKAP10, AKR1C1, ANKS1B, ANO1, ANO2, ANP32E, ANXA7, AP1B1, AP2A2, AP2B1, AP3S1, AP4S1, APBB1IP, AQP9, AQR, ARHGAP10, ARHGAP11B, ARHGAP21, ARHGAP30, ARID3A, ARMC3, ARRB1, ASIC2, ASXL1, ASXL2, ASXL3, ATAD3C, ATF7, ATG16L2, ATG4A, ATG7, ATL3, ATP2C2, ATP8A2, ATXN1, AXDND1, B4GALT4, BAG4, BAIAP2L2, BBS1, BBX, BCAT1, BDP1, BEST3, BIRC6, BLZF1, BMP8B, C17orf67, C1orf21, C22orf23, CABIN1, CACNA1E, CACNA2D3, CACNB2, CALN1, CAMTA1, CAND1, CAPN12, CCDC102B, CCDC171, CCDC178, CCDC40, CCDC7, CCDC81, CCDC88C, CCND1, CCT2, CD9, CDC123, CDH23, CDIN1, CDK12, CDKAL1, CDYL, CEP104, CEP250, CFAP47, CHD4, CHD6, CHID1, CHPT1, CIMIP6, CLEC16A, CLK3, CLNK, CLPTM1L, CMC1, CMPK2, CNGA3, CNN2, CNST, CNTD1, CNTN1, CNTNAP5, COBLL1, COL21A1, COL4A1, COL4A2, COL5A1, COMMD10, CPD, CPLANE1, CPM, CPQ, CPSF6, CRTC1, CRTC3, CSNK1G3, CTDSP2, CTNNA1, CTNND2, CTTN, CUBN, CUL3, DAB1, DAPK1, DARS1, DCC, DCK, DCTN2, DCUN1D2, DDB1, DDR2, DDX17, DDX53, DEF6, DENND4C, DGCR2, DGKH, DLAT, DLG2, DNAH1, DNAH5, DNAH8, DNAJC1, DNAJC5, DNAJC5B, DNAJC6, DNM3, DPP3, DPYSL3, DSC1, DSCAML1, DTNB, DTWD1, DUSP22, DVL3, DYRK4, EDC3, EEFSEC, EFCAB13, EFTUD2, ELAVL4, EMB, EMC2, ENPP6, ENTREP2, EPHA5, EPHX1, EPS15, EPS8L2, ERG, ERGIC2, ERGIC3, ERI3, EVA1C, EVC2, EXOC6B, EXPH5, EXT2, EYA1, FAF1, FAM110B, FAM110C, FAM222B, FAM81A, FANCI, FARP1, FBH1, FBXL17, FBXL20, FBXO17, FCGR2A, FCRL6, FGF4, FHIT, FIGN, FLRT1, FMN1, FMN2, FNDC3B, FOXJ3, FRS2, GBP7, GCC2, GCNT2, GGT1, GHR, GKAP1, GLDN, GLS, GNA12, GNE, GOLGA6L6, GPR39, GRIK4, GRIN2A, GRIP1, GRM7, GSN, GSPT1, GTF3C1, GUCA1B, GYS2, H2BC12, HAPLN2, HEXD, HIPK3, HIVEP3, HMGCS1, HNRNPF, HNRNPLL, HS3ST4, HS6ST3, HSP90AA1, HUNK, IFNLR1, IFT25, IGSF23, IKZF2, IL10RB, IL1RAPL1, IL21R, ILDR2, INPP4B, IP6K1, IQCE, IQCK, IQGAP2, IRS2, ITCH, ITFG1, ITGAV, ITGB6, ITIH5, ITM2B, JAK1, JUP, KCNJ3, KCNMA1, KCNN3, KCNU1, KIAA1217, KIAA1328, KIF18A, KIF21B, KLHL29, KMT5B, KNOP1, KPNA1, KPNA4, KRT20, KRTAP10-2, KRTAP4-7, KRTAP4-8, L3MBTL4, LAMP1, LARS1, LARS2, LASP1, LCOR, LDLRAD3, LEPR, LHFPL2, LIMD1, LINGO4, LMNA, LMOD1, LRP12, LRP2, LRRC74A, LTBP4, LTO1, LUC7L3, MACF1, MAD1L1, MAGI2, MAPK1, MARF1, MATN2, MBOAT1, MCF2L, MDM2, MED31, MEGF11, METTL16, MEX3A, MIA3, MINDY4, MIPOL1, MKLN1, MLLT10, MOGAT2, MORC2, MRPL1, MRPL48, MRPS34, MRPS35, MRTFA, MT1G, MYO18B, MYO1D, NABP2, NAV1, NAV3, NBEAL1, NBPF10, NBPF8, NBPF9, NCMAP, NEBL, NEDD4, NFYC, NIT1, NKD2, NME7, NMT2, NOL4, NOL4L, NOTCH2, NPAS3, NPEPPS, NR3C2, NRP1, NT5DC1, NUP62CL, NXN, OPA1, ORC1, ORC5, OSBPL3, OSBPL6, OTOA, OVCH1, P4HA3, PACRG, PARD6G, PASK, PATJ, PCDH9, PDCL, PDE4B, PDE4D, PDE6A, PDE7A, PDE8A, PDP2, PDRG1, PDZRN4, PEX19, PFKFB3, PHF2, PIF1, PITHD1, PIWIL3, PLEKHA5, PNMT, POGLUT1, POLH, POM121C, PPFIBP1, PPP1R37, PPP3CB, PPP6R3, PRDM14, PREP, PRKAA2, PRKCE, PRR16, PSG5, PSMA1, PTAR1, PTEN, PTK2, PTPN1, PTPRB, PTPRH, PTPRM, PTPRN2, PTPRO, PTPRR, RAB2A, RAB3C, RAB3IP, RAD18, RAD54L, RAI1, RALGAPB, RALGPS2, RAP1B, RAPGEFL1, RARB, RBBP6, RBFOX1, RBM6, RBMS2, RCSD1, RERE, RETREG1, RGL1, RGN, RIC8B, RICTOR, RIN3, RMDN2, RNF115, RNF182, RNF215, RNF6, RORB, RPA1, RPS6KA5, RSRC2, RWDD2B, RYBP, SATB2, SCARA5, SCP2, SCUBE1, SDC2, SEC24D, SECISBP2, SEL1L, SELP, SEMA6A, SEMA6C, SETDB1, SFI1, SFMBT2, SFSWAP, SHANK2, SLA2, SLAMF1, SLC15A4, SLC25A16, SLC25A22, SLC36A4, SLC39A12, SLC47A2, SLC7A10, SLC9C2, SLTM, SMIM9, SMYD3, SNTG1, SNX11, SNX29, SNX30, SOX5, SOX6, SPAG6, SPATA20, SPI1, SPIRE1, SPNS3, SPTLC1, SRGAP3, SRPK3, ST3GAL3, STAG3, STAM, STK3, STPG1, STRAP, SUN1, SUN2, SUZ12, SYCP3, SYK, SYN3, SYNE3, SYNGR1, SYT13, SYT15, TACC1, TAOK3, TAPT1, TBC1D10A, TBK1, TBX19, TBX5, TCERG1, TEC, TEKT5, TENM2, TEP1, TERF1, TFDP1, THAP9, THBS1, THSD7B, TMED7-TICAM2, TMEM117, TMEM132B, TMEM132D, TMEM184B, TMEM50B, TNIP2, TNR, TNRC6C, TOGARAM2, TOP6BL, TRAF2, TRAPPC10, TRIP12, TRMT112, TRPM6, TSG101, TSPAN8, TSTD1, TTC13, TTC28, TTC3, TTC7A, TYW1, UBAP2, UBAP2L, UGT2A1, UHRF1, UNC5D, UQCRH, USF3, USH2A, USO1, USP31, USP47, USP9X, VAV3, VIM, VPS13B, VPS13D, VPS51, VWA3B, WASHC3, WDR3, WLS, XPR1, XYLT1, YAP1, YEATS4, YLPM1, ZC3H7A, ZFP3, ZFPM2, ZMAT4, ZNF254, ZNF385B, ZNF407, ZNF561, ZNF662, ZNF667, ZNF714, ZNF761, ZNF850, ZPBP, ZZEF1

Column: 41467_2019_8576_MOESM5_ESM.xlsx-Sheet1-Unnamed_7
Caption: characterized by extensive transitions oscillating between two or three copy-number states in the affected chromosomes**3**  Supplementary Data 3
Genes (571): ABCC11, ABHD14A-ACY1, ABLIM1, ACACA, ACER2, ACLY, ADAM10, ADAM18, ADCY2, ADGRD1, ADK, AFTPH, AGPAT3, AHCYL1, AIMP2, AKAP10, AKR1C3, ANK2, ANKHD1-EIF4EBP3, ANKRD46, AP1G1, AP2A2, AP3S1, APBA1, ARB2A, ARHGAP10, ARHGAP11A, ARHGAP15, ARHGAP22, ARHGEF17, ARHGEF3, ARIH2, ARMC9, ASH2L, ATP6V0A2, ATP6V0D2, ATP9A, ATP9B, ATXN1, ATXN7L1, AUTS2, BAD, BATF, BCL11B, BEST3, BIRC6, BMPR2, BRINP3, BRSK2, C10orf67, C17orf78, C21orf58, C8B, C8G, CA6, CACNA1C, CACNA1E, CACNA1S, CACNB1, CACNB2, CALML4, CALN1, CAMK2A, CAMSAP1, CAND1, CARNMT1, CASK, CAVIN2, CAVIN4, CCDC102B, CCDC138, CCDC14, CCDC190, CCDC62, CCDC7, CCDC93, CCNB2, CCND1, CCNQ, CD151, CD276, CDC16, CDC27, CDKAL1, CDYL, CENPW, CEP120, CEP350, CEP83, CFAP251, CFAP47, CFAP95, CHD7, CHEK2, CILK1, CIMIP4, CLIC4, CMTR1, CNBD1, CNTN4, COBL, COL4A2, COL4A6, COPB2, COX5A, CPM, CPNE5, CPPED1, CPQ, CRACDL, CSMD3, CTTN, CUX1, CYTH1, DAW1, DCAF8, DDX10, DEDD, DENND4C, DHCR24, DHRSX, DHX15, DIRAS2, DLC1, DMAP1, DMD, DNMT1, DPH6, DRD2, DRICH1, DSCAM, DST, DTNA, DTX1, DUSP16, EEF2, ELMOD2, EML2, EML6, EP400, ERBB2, ERG28, EVC, F13A1, F8, FAM171B, FAM234B, FANCD2, FBXL18, FBXO10, FCGR2A, FEM1C, FER1L6, FGF12, FGFR1OP2, FIGN, FNTA, FOXO3, FSTL4, FYB2, GABRB1, GALNT17, GAP43, GATD3, GBA2, GBP4, GGTA1, GNA12, GOLGA6L22, GOLGA7, GOSR1, GPHN, GPR132, GPR158, GPR161, GPRIN2, GRIA3, GRID2, GRIK2, GRIN2D, GRSF1, GRTP1, GSDMA, GTPBP10, GXYLT2, H2AC12, HACE1, HACL1, HECTD1, HERC1, HEXIM1, HHAT, HMCN2, HMGCS1, HNRNPD, HOOK1, HPCAL1, HPSE2, HS3ST4, HSD17B6, HSDL1, IARS1, ICA1, IDH3G, IDO1, IFTAP, IGDCC3, IGF1, IGFL3, IKZF3, IL37, IMMP2L, IP6K1, IRAG2, ISY1-RAB43, ITCH, ITGA11, ITGAM, ITSN1, JUP, KATNIP, KCNB2, KCNIP4, KCNJ6, KCTD1, KDM2A, KDM4D, KHDRBS2, KIF27, KIF3C, KIF6, KLHL1, KLHL26, KLRK1, KREMEN1, KRT23, KRTAP4-11, KRTAP4-6, LAMA1, LAMC1, LAMP1, LAPTM4B, LARP4B, LASP1, LEPR, LFNG, LGMN, LGR5, LHFPL4, LIMCH1, LIMK2, LINGO2, LIPE, LIPH, LRBA, LRP6, LRRC37B, LRRC72, LZTFL1, MAD1L1, MAF1, MAP1B, MAP1LC3A, MAP1LC3B2, MAPK1, MAPKAPK3, MAST4, MATN2, MCCC1, MDFIC, MECOM, MED1, METTL15, MGAT4A, MGAT4C, MICAL2, MKLN1, MR1, MRPL12, MRPL45, MRPS9, MRTFB, MSL1, MSRA, MST1R, MTCL2, MTIF3, MTM1, MTSS1, MUSK, MYBBP1A, MYO10, MYO18B, N4BP2, NABP1, NABP2, NBPF10, NCALD, NCAPG2, NCK2, NCOA2, NDE1, NEBL, NIBAN1, NIPAL2, NIPAL3, NKPD1, NLGN4X, NOL4, NOL4L, NOP2, NOS1AP, NOX5, NR3C2, NRG1, NRP1, NRXN1, NRXN3, NSMF, NTHL1, NTN1, NTN4, NUDCD1, OGN, OMD, PACRG, PAIP1, PARD3, PARD3B, PARP12, PBRM1, PDCL3, PDE1C, PDE3A, PDE4B, PDE4D, PDE6A, PDSS2, PFKFB3, PHACTR1, PHF12, PI15, PI4KB, PICALM, PIGU, PLAUR, PLCG1, PLD5, PLEKHA7, PLPPR1, POLA1, POLG, POLI, POLR2F, POLR2K, POU2F1, PPDPFL, PPM1L, PPP1R1B, PPP1R1C, PPP1R26, PPP1R7, PPP5C, PRDM15, PREB, PRIM2, PRIMA1, PRKAR1B, PRKCB, PROKR2, PRR5, PSG9, PSME3IP1, PTEN, PTPRB, PTPRG, PTPRR, PTPRT, PWP1, RAB21, RAB31, RAB3C, RAB3GAP1, RAB3IP, RABGAP1, RABGAP1L, RAD50, RALGAPB, RALGPS1, RALGPS2, RALYL, RANBP17, RAP1B, RAPH1, RASA3, RASGEF1C, RB1, RBM19, RBM27, RBMS1, RBPMS, RCAN1, RDH5, RELN, RFWD3, RGS22, RGS3, RIBC2, RIDA, RLF, RMDN2, RNF180, RNF19A, RNLS, ROBO2, RORC, RPS6KC1, RRAGD, RXFP2, RYBP, SBF2, SBNO1, SBNO2, SCAMP2, SCYL3, SDC2, SEMA4D, SEMA6A, SENP6, SETD4, SF3A1, SFRP1, SGIP1, SGSM2, SH3BP2, SH3BP5, SHANK2, SHISA2, SHISA6, SHROOM3, SKAP1, SLA2, SLC20A2, SLC22A25, SLC23A2, SLC24A2, SLC30A10, SLC39A11, SLC9A8, SLIT3, SMYD3, SNTB1, SNTG1, SNX31, SORBS2, SPAG16, SPAG4, SPATA16, SPCS2, SPEF2, SPG7, SPMAP2L, SPTAN1, SRCIN1, SRGAP3, SRPX, STARD3, STAU2, STIL, STK24, STK3, STK4, STON2, SULF1, SUN2, SUPT3H, SV2C, SVEP1, SVOP, SYN3, SYNE3, SYT2, SYTL2, TAB1, TAB3, TACC1, TAF3, TAFA2, TBC1D15, TBC1D5, TBX1, TENM4, TEX14, TGFBR1, TIMMDC1, TMBIM6, TMCC1, TMED7-TICAM2, TMEM116, TMEM117, TMEM132D, TMEM135, TMEM143, TMEM184B, TMEM192, TMEM50B, TMOD3, TNFRSF10A, TNFRSF1A, TNR, TOB1, TOGARAM2, TOP1MT, TPST1, TRERF1, TRIM13, TRIT1, TRMU, TRPM7, TRPM8, TSC1, TSC22D2, TSGA10, TSPEAR, TTC16, TTC28, TXNDC11, TYW1B, UBXN2A, UCHL1, UCKL1, UNC13B, USP22, VPS13A, VPS13B, VPS8, VWA3B, VWA5B2, VWF, WASHC3, WDR35, WDR45B, WDR70, WLS, WNK2, WWC1, XPO6, XPR1, XRCC6, XRRA1, YEATS4, YPEL3, ZBTB20, ZC3H7A, ZCWPW2, ZEB1, ZFP36L2, ZFP42, ZFYVE9, ZHX2, ZHX3, ZMYND11, ZNF384, ZNF407, ZNF41, ZNF431, ZNF517, ZNF704, ZNF718, ZNF813, ZNF91

Column: 41467_2019_8576_MOESM4_ESM.xlsx-Sheet1-Unnamed_7
Caption: normal gene functional alterations in tumorigenesis, and somatic SVs have been characterized in several cancers8,**2**  Supplementary Data 2
Genes (1510): AATF, ABCB11, ABCB5, ABCC4, ABCD2, ABHD17C, ABI2, ABR, ABTB2, ABTB3, ACACA, ACOX3, ACOXL, ACSBG2, ACSM3, ACTR6, ACYP2, ADAM18, ADAM32, ADAM9, ADAMTS12, ADAMTS17, ADAMTS19, ADAMTS20, ADAMTS3, ADAMTSL1, ADARB1, ADARB2, ADCY2, ADD2, ADGRB3, ADGRL1, ADGRL2, ADGRL3, ADGRV1, ADIPOR2, ADK, ADNP, AFF3, AFG1L, AFTPH, AGBL4, AGMO, AGRN, AHI1, AHRR, AJAP1, AKAP10, AKAP6, AKR1C1, ALB, ALDH9A1, ALDOB, ALK, AMBP, AMIGO2, ANAPC7, ANGPT1, ANGPT2, ANK1, ANK3, ANKRD11, ANKRD12, ANKRD29, ANKRD30BL, ANKRD33B, ANKRD55, ANKS1B, ANO1, ANO2, ANO4, ANO5, ANO6, ANP32B, ANP32E, ANTXR1, ANXA7, AP1B1, AP2A2, AP2B1, AP3B1, AP3S1, AP4E1, AP4S1, APBB1IP, APBB2, APOC1, APOE, AQP11, AQP9, AQR, ARB2A, ARHGAP10, ARHGAP11B, ARHGAP17, ARHGAP18, ARHGAP19, ARHGAP21, ARHGAP23, ARHGAP30, ARHGAP8, ARHGEF1, ARHGEF18, ARHGEF7, ARID1A, ARID1B, ARID3A, ARID5B, ARIH2, ARL8A, ARMC12, ARMC3, ARMH1, ARRB1, ART3, AS3MT, ASCC2, ASCC3, ASF1B, ASIC2, ASTN1, ASTN2, ASXL1, ASXL2, ASXL3, ATAD2, ATAD3B, ATAD3C, ATAD5, ATF6, ATF7, ATG16L2, ATG4A, ATG7, ATL3, ATP11A, ATP11B, ATP2B2, ATP2C2, ATP8A2, ATP8B1, ATP8B4, ATRX, ATXN1, AUTS2, AVEN, AXDND1, B3GALT5, B4GALT4, BABAM2, BAG4, BAGE, BAIAP2L2, BBS1, BBX, BCAS1, BCAS3, BCAT1, BCKDHB, BCL2L13, BCL9, BCLAF1, BDP1, BEAN1, BEST3, BFAR, BICD1, BICDL1, BIRC6, BLZF1, BMP8A, BMP8B, BORA, BPHL, BPIFC, BRINP3, BTF3L4, BTNL9, C12orf56, C17orf67, C1orf21, C22orf23, C3, CABIN1, CABLES1, CACNA1E, CACNA2D1, CACNA2D3, CACNB2, CACNG2, CADM2, CADPS, CALCR, CALN1, CAMK2D, CAMSAP2, CAMTA1, CAND1, CAPN12, CARMIL1, CCDC102B, CCDC148, CCDC171, CCDC172, CCDC178, CCDC3, CCDC38, CCDC40, CCDC60, CCDC7, CCDC73, CCDC81, CCDC88A, CCDC88C, CCDC93, CCND1, CCNL2, CCSER1, CCT2, CD247, CD48, CD80, CD9, CDC123, CDC27, CDC42BPA, CDH18, CDH23, CDH4, CDH5, CDH6, CDIN1, CDK12, CDK14, CDK8, CDKAL1, CDYL, CECR2, CENPH, CEP104, CEP128, CEP192, CEP250, CEP72, CERS3, CERS6, CFAP251, CFAP263, CFAP44, CFAP47, CFDP1, CHCHD3, CHD4, CHD6, CHEK2, CHFR, CHID1, CHPT1, CIMAP2, CIMIP6, CLCN5, CLEC16A, CLIC4, CLK3, CLNK, CLPTM1L, CLSTN2, CLTRN, CLVS1, CMC1, CMPK2, CMYA5, CNBD1, CNBD2, CNGA3, CNN2, CNOT7, CNST, CNTD1, CNTLN, CNTN1, CNTN4, CNTN5, CNTN6, CNTNAP2, CNTNAP5, COBL, COBLL1, COL21A1, COL24A1, COL4A1, COL4A2, COL5A1, COL8A1, COLEC11, COLEC12, COMMD10, COMMD7, COP1, CPD, CPLANE1, CPM, CPNE4, CPQ, CPSF6, CPT1A, CRCP, CREB3L2, CREBBP, CRTC1, CRTC3, CRYZL1, CSMD1, CSMD3, CSNK1E, CSNK1G3, CSRNP3, CTDSP2, CTIF, CTNNA1, CTNNA2, CTNNA3, CTNND2, CTPS1, CTTN, CUBN, CUL3, CUL4A, CUX2, CXADR, CYP26B1, DAB1, DAPK1, DARS1, DCC, DCDC2C, DCHS2, DCK, DCTN2, DCUN1D2, DDB1, DDI2, DDR2, DDX17, DDX50, DDX53, DEF6, DENND4C, DEPDC1B, DEPDC5, DGCR2, DGKH, DGKI, DIAPH3, DIP2A, DIS3L2, DLAT, DLG2, DMD, DMKN, DNAH1, DNAH11, DNAH5, DNAH8, DNAJB13, DNAJC1, DNAJC3, DNAJC5, DNAJC5B, DNAJC6, DNM2, DNM3, DOCK4, DOCK9, DPH6, DPP10, DPP3, DPP6, DPYSL3, DRAM1, DSC1, DSCAM, DSCAML1, DST, DTNA, DTNB, DTWD1, DUOX2, DUSP22, DUSP9, DVL3, DYNC1I2, DYRK2, DYRK4, DYSF, E2F3, EBF1, ECH1, EDC3, EDIL3, EEFSEC, EFCAB13, EFNA5, EFTUD2, EGLN1, EHMT1, EIF4G3, ELAPOR1, ELAVL2, ELAVL4, ELF3, ELF5, ELK4, ELMO1, ELOVL2, ELP4, EMB, EMC2, ENPP6, ENTREP2, EP300, EPB41L3, EPB41L4B, EPHA5, EPHA6, EPHX1, EPS15, EPS8L2, ERC2, ERG, ERGIC2, ERGIC3, ERI3, ETHE1, EVA1C, EVC2, EXD3, EXOC3L2, EXOC6B, EXPH5, EXT2, EYA1, EYS, EZH1, F10, F13A1, F5, F7, FADD, FAF1, FAF2, FAIM2, FAM110B, FAM110C, FAM13A, FAM171A1, FAM174A, FAM222B, FAM234A, FAM234B, FAM53A, FAM81A, FANCI, FANK1, FAP, FARP1, FARS2, FAT4, FBH1, FBXL17, FBXL20, FBXL7, FBXO17, FCGR2A, FCHSD2, FCRL6, FEM1A, FERMT2, FGB, FGD6, FGF13, FGF14, FGF19, FGF4, FGG, FHIT, FHOD3, FIGN, FLG2, FLRT1, FLT3, FMN1, FMN2, FNDC3B, FOCAD, FOXJ3, FOXK1, FREM3, FRMPD3, FRMPD4, FRS2, FRYL, FTH1, FXN, GAB2, GALNT13, GATA6, GBP7, GCC2, GCNT2, GCOM1, GDE1, GDI2, GDPD3, GFRA1, GFRAL, GGT1, GHR, GKAP1, GLDN, GLI2, GLMN, GLRX3, GLS, GM2A, GMDS, GNA12, GNAI1, GNE, GOLGA6L22, GOLGA6L6, GPC5, GPC6, GPLD1, GPR137B, GPR39, GPR4, GPR75-ASB3, GREB1, GRHL2, GRIA1, GRIA4, GRID1, GRID2, GRIK2, GRIK3, GRIK4, GRIN2A, GRIN2B, GRIP1, GRM5, GRM7, GRTP1, GSAP, GSN, GSPT1, GTF3C1, GUCA1B, GYS2, H2BC12, HACD4, HAPLN2, HAUS1, HAUS6, HBB, HCAR2, HCN2, HCRTR2, HDAC3, HDAC9, HECTD4, HEXD, HFM1, HIF3A, HIPK3, HIVEP3, HMCN1, HMCN2, HMGA2, HMGCL, HMGCS1, HNF1B, HNRNPF, HNRNPLL, HNRNPR, HOMER1, HOMEZ, HOXA3, HPSE2, HPX, HS2ST1, HS3ST4, HS6ST3, HSP90AA1, HTT, HUNK, HYDIN, IDO2, IFNLR1, IFT25, IFT52, IGHMBP2, IGSF23, IKZF2, IKZF3, IKZF4, IL10RB, IL1RAPL1, IL21R, IL22, IL26, ILDR2, IMMP2L, INPP4A, INPP4B, INPPL1, INSIG2, INSR, INTS4, IP6K1, IPO11, IPO8, IQCE, IQCK, IQGAP2, IQSEC3, IRAG2, IRS2, ITCH, ITFG1, ITGA7, ITGAV, ITGB6, ITIH5, ITM2B, ITPR1, ITPR2, ITSN1, JAK1, JARID2, JMJD1C, JPT1, JUP, KALRN, KAZN, KCNB2, KCNC1, KCNG2, KCNIP4, KCNJ1, KCNJ10, KCNJ13, KCNJ3, KCNK10, KCNMA1, KCNMB4, KCNN3, KCNS3, KCNT2, KCNU1, KCTD1, KCTD10, KCTD16, KCTD2, KCTD8, KDM2B, KDM4E, KDM7A, KHDC1L, KHDRBS2, KHDRBS3, KIAA1217, KIAA1328, KIF18A, KIF21A, KIF21B, KIF26B, KIF3B, KIF6, KLF12, KLF5, KLHL20, KLHL26, KLHL29, KLHL3, KLHL4, KLHL7, KMT2E, KMT5B, KNOP1, KPNA1, KPNA4, KRAS, KRT20, KRT25, KRTAP10-2, KRTAP4-7, KRTAP4-8, L3MBTL4, LAMA2, LAMA3, LAMB3, LAMC2, LAMP1, LARP4, LARS1, LARS2, LASP1, LATS2, LCOR, LDLRAD3, LDLRAD4, LEPR, LFNG, LGR5, LHFPL2, LHFPL4, LIG1, LIMD1, LINGO2, LINGO4, LIPC, LMNA, LMNTD1, LMOD1, LMX1A, LNX1, LONRF2, LOXL2, LRBA, LRCH1, LRFN2, LRP12, LRP1B, LRP2, LRP5, LRRC10, LRRC23, LRRC27, LRRC38, LRRC4C, LRRC74A, LRRFIP1, LRRTM4, LSAMP, LTBP4, LTO1, LUC7L2, LUC7L3, LVRN, LYAR, LYLDT1, LYPLAL1, LYST, LZIC, MACF1, MACROD2, MAD1L1, MAD2L1BP, MAGI1, MAGI2, MAML3, MAN2B2, MAP1LC3B2, MAP2K3, MAP3K13, MAP3K9, MAPK1, MARF1, MAST2, MAST4, MATN2, MB21D2, MBOAT1, MBTD1, MCF2L, MDGA2, MDH1, MDM2, ME2, MECOM, MED13L, MED15, MED31, MEGF11, METTL16, MEX3A, MFHAS1, MFN2, MIA3, MICU1, MID1, MINDY3, MINDY4, MIPOL1, MKLN1, MLIP, MLLT10, MMP16, MMP24, MMRN2, MNDA, MOBP, MOCOS, MOGAT2, MOK, MORC2, MPPED2, MPRIP, MPZL1, MRPL1, MRPL48, MRPS34, MRPS35, MRPS6, MRS2, MRTFA, MRTFB, MSI2, MSRB3, MT1G, MTMR10, MTREX, MTUS2, MUC16, MUC19, MYBBP1A, MYO18B, MYO1D, MYO1E, MYO3A, MYO5A, MYO9A, MYRIP, MYT1, N4BP2L1, NAA16, NAALADL2, NABP2, NALF1, NAV1, NAV3, NBEA, NBEAL1, NBPF10, NBPF8, NBPF9, NCALD, NCAPD2, NCAPG2, NCBP3, NCMAP, NCOA3, NCOR1, NCOR2, NDST3, NDUFA12, NEBL, NECTIN3, NEDD4, NEDD4L, NEGR1, NEK9, NELL1, NETO2, NFIB, NFIC, NFS1, NFXL1, NFYC, NHS, NID1, NIPAL2, NIT1, NKAIN2, NKAIN3, NKD2, NLGN1, NME7, NMNAT2, NMT2, NNMT, NOL4, NOL4L, NOTCH2, NPAS3, NPC1, NPEPPS, NPLOC4, NR2C2, NR3C2, NR6A1, NRG1, NRG3, NRP1, NRXN1, NRXN3, NSMCE2, NSUN6, NT5DC1, NTF3, NUP107, NUP153, NUP210L, NUP62CL, NXN, NXPH1, OPA1, ORC1, ORC5, OSBP2, OSBPL3, OSBPL6, OTOA, OTUD7B, OVCH1, OXR1, P4HA3, PACRG, PADI4, PAK1, PAMR1, PANK4, PAPSS2, PARD3, PARD3B, PARD6G, PARP4, PASK, PATJ, PBX4, PC, PCDH11Y, PCDH15, PCDH9, PCDHB9, PCGF3, PCGF6, PCMT1, PCMTD1, PDCL, PDE4B, PDE4D, PDE4DIP, PDE6A, PDE7A, PDE8A, PDIA4, PDK1, PDP2, PDRG1, PDS5A, PDS5B, PDSS2, PDZD2, PDZRN4, PELP1, PEX19, PFKFB3, PGC, PGF, PGM2L1, PHF2, PHF20L1, PHF21B, PHKA1, PHLPP1, PHYHD1, PI15, PIBF1, PID1, PIF1, PIGK, PIK3CA, PIK3CD, PIP4K2B, PITHD1, PITPNA, PIWIL3, PLA2G2C, PLB1, PLBD1, PLCG1, PLEKHA5, PLEKHF1, PLEKHH3, PLPP1, PLPP5, PLXDC2, PLXNA3, PLXNA4, PNMT, POGLUT1, POLH, POLR2E, POM121C, POU3F2, PPARG, PPEF1, PPFIA1, PPFIBP1, PPHLN1, PPM1H, PPM1L, PPP1R12B, PPP1R13B, PPP1R13L, PPP1R37, PPP2R2B, PPP3CB, PPP6R3, PRDM10, PRDM11, PRDM14, PRDM15, PRDM16, PREP, PREPL, PREX2, PRH1, PRIM2, PRIMA1, PRKAA2, PRKCA, PRKCB, PRKCE, PRKCZ, PRKD1, PRKDC, PRKG1, PRLR, PRPH2, PRR16, PRRC2C, PRRT2, PRSS38, PRTFDC1, PSG5, PSMA1, PSPC1, PTAR1, PTEN, PTK2, PTPN1, PTPN12, PTPN13, PTPN4, PTPRB, PTPRD, PTPRF, PTPRH, PTPRM, PTPRN2, PTPRO, PTPRR, PTPRT, PUM1, QSOX1, RAB12, RAB2A, RAB31, RAB3C, RAB3IP, RACGAP1, RAD18, RAD51B, RAD54L, RADIL, RAI1, RAI14, RALGAPB, RALGPS2, RALYL, RANBP2, RAP1B, RAP1GDS1, RAPGEFL1, RARA, RARB, RASA2, RASA3, RASSF8, RAVER2, RBBP6, RBFOX1, RBM17, RBM34, RBM47, RBM6, RBMS2, RBP1, RBP4, RCSD1, REC114, RELA, REPS2, RERE, RETREG1, RGL1, RGN, RGS21, RGS5, RGS7BP, RGS9, RHBDL3, RHCE, RIC8B, RICTOR, RIMS1, RIN3, RMDN2, RNF103-CHMP3, RNF115, RNF144B, RNF169, RNF180, RNF182, RNF19A, RNF213, RNF215, RNF6, ROBO1, RORB, RPA1, RPRD2, RPS6KA5, RRP1, RSRC2, RTN4RL1, RUSF1, RWDD2B, RYBP, RYR2, SACK1B, SAFB, SAMD12, SATB1, SATB2, SAXO6, SBNO2, SCAF11, SCARA5, SCARB1, SCFD2, SCHIP1, SCMH1, SCN8A, SCP2, SCUBE1, SDC2, SDCCAG8, SDHC, SDK1, SEC16A, SEC24D, SEC63, SECISBP2, SEL1L, SELP, SEMA3E, SEMA4D, SEMA6A, SEMA6C, SENP6, SERINC2, SERPINA1, SERPINA3, SETBP1, SETD5, SETDB1, SFI1, SFMBT2, SFRP4, SFSWAP, SH2B1, SH3BP4, SH3PXD2A, SHANK2, SHANK3, SHB, SHISA9, SHTN1, SIN3A, SKI, SLA2, SLAMF1, SLC12A1, SLC15A4, SLC16A7, SLC1A7, SLC20A2, SLC24A2, SLC25A13, SLC25A16, SLC25A21, SLC25A22, SLC25A53, SLC28A1, SLC2A10, SLC35E3, SLC35F4, SLC36A4, SLC37A2, SLC39A12, SLC39A6, SLC47A2, SLC4A10, SLC4A8, SLC5A11, SLC6A18, SLC6A5, SLC7A10, SLC7A6, SLC8A1, SLC9C2, SLIT3, SLK, SLMAP, SLTM, SMCHD1, SMG1, SMIM9, SMYD3, SNTG1, SNX11, SNX29, SNX30, SNX9, SON, SORCS2, SORD, SOX11, SOX5, SOX6, SP3, SPACA7, SPAG17, SPAG6, SPAG9, SPATA13, SPATA17, SPATA20, SPATA6L, SPECC1, SPI1, SPICE1, SPIDR, SPIRE1, SPNS3, SPRED2, SPRY2, SPTAN1, SPTBN1, SPTLC1, SRCIN1, SRGAP1, SRGAP3, SRPK3, SS18, SSBP3, ST3GAL3, STAB2, STAG3, STAM, STARD13, STIL, STK3, STK31, STK32B, STPG1, STRAP, STS, STXBP6, SULF1, SUN1, SUN2, SUV39H2, SUZ12, SYCP3, SYK, SYN2, SYN3, SYNCRIP, SYNE3, SYNGR1, SYT13, SYT15, SYT6, SYT7, TACC1, TAF13, TAF3, TAF4B, TAFA2, TAFA5, TANC2, TAOK2, TAOK3, TAPT1, TARBP1, TBC1D10A, TBC1D5, TBCD, TBK1, TBX19, TBX22, TBX3, TBX5, TBXAS1, TCERG1, TCF7L2, TDRD3, TDRD9, TEAD4, TEC, TEKT5, TENM1, TENM2, TENM3, TENM4, TEP1, TERF1, TESMIN, TET3, TEX10, TEX29, TFAP2B, TFDP1, THADA, THAP4, THAP9, THBS1, THOP1, THSD4, THSD7B, TIAM1, TIMM9, TJP2, TLCD4-RWDD3, TLN2, TM9SF4, TMED7-TICAM2, TMEM108, TMEM117, TMEM132B, TMEM132D, TMEM135, TMEM150C, TMEM164, TMEM184B, TMEM196, TMEM50B, TMEM70, TMTC1, TMTC2, TNFAIP8, TNIP2, TNNI3K, TNR, TNRC6C, TNS1, TNS3, TOGARAM2, TOP1MT, TOP6BL, TP73, TPCN2, TPD52, TPH2, TPST1, TRABD2B, TRAF2, TRAPPC10, TRAPPC9, TRERF1, TRHDE, TRIM61, TRIO, TRIP12, TRIP13, TRMT112, TRPC4AP, TRPM6, TRPM8, TRPS1, TSG101, TSHZ2, TSLIG1, TSNARE1, TSPAN10, TSPAN8, TSTD1, TTC13, TTC28, TTC3, TTC34, TTC7A, TTC7B, TTI1, TTLL5, TTLL9, TTN, TUBB4A, TUT4, TXNRD1, TYW1, UACA, UBA2, UBAP2, UBAP2L, UBE2L3, UBE2Q2, UBE2R2, UBE3C, UCK2, UGP2, UGT2A1, UHRF1, UNC13C, UNC5D, UQCRH, USF1, USF3, USH2A, USO1, USP31, USP32, USP34, USP47, USP9X, UTY, UVRAG, VANGL2, VAV1, VAV3, VCF1, VCL, VIM, VPS13B, VPS13D, VPS45, VPS51, VPS53, VPS54, VWA3B, WASHC3, WASL, WDFY1, WDFY3, WDPCP, WDR3, WDR4, WLS, WRAP53, WSCD2, WWOX, XCL1, XKR4, XKR7, XPR1, XRCC5, XRN1, XRRA1, XYLT1, YAP1, YARS1, YEATS4, YLPM1, YPEL1, ZBTB20, ZBTB40, ZC3H7A, ZCCHC17, ZFAND1, ZFAND3, ZFAND4, ZFC3H1, ZFHX2, ZFP14, ZFP3, ZFP64, ZFPM2, ZFR2, ZFYVE28, ZFYVE9, ZIM2, ZKSCAN3, ZMAT4, ZMYM5, ZNF254, ZNF267, ZNF317, ZNF385B, ZNF407, ZNF493, ZNF521, ZNF560, ZNF561, ZNF626, ZNF662, ZNF667, ZNF704, ZNF714, ZNF761, ZNF85, ZNF850, ZNRF3, ZPBP, ZSCAN18, ZZEF1
